Paper: PMC11657166
Gene lists read by software from the paper's tables and supplementary files (Rummagene). Names were converted to human gene symbols, whatever the organism studied; row order is not kept.

Column: main.nxml-Table_1-Gene
Genes (11): BMPR2 KDR CAV1 TBX4 SOX17 ACVRL1 EIF2AK4 SMAD9 ATP13A3 GDF2 ENG
